Gene lists read by software from the paper's tables and supplementary files (Rummagene). Names were converted to human gene symbols, whatever the organism studied; row order is not kept.

Genes (656): ACCSL ACTB ACTL8 ACYP1 ADD2 ADD3 AHSA1 AK6 AKIRIN2 AKTIP AMD1 ANAPC10 ANAPC11 ANKRD10 ANP32B ANXA7 ARHGAP18 ARL6IP1 ARMC1 ARMC2 ASF1A ATOX1 ATP5F1C ATP5MC3 ATP5ME ATP5MF ATP5MG ATP5MJ ATP5PF ATP6V0B ATP6V1D ATP6V1G1 AURKA B3GNT2 BARD1 BAZ1A BBIP1 BCCIP BCL2L10 BDH2 BOD1 BPGM BRI3 BRIX1 BSCL2 BTF3 BTG4 BUB1B C11orf58 C2orf76 C5orf58 C6orf52 CACNA2D1 CALM1 CALM2 CAMTA1 CARMIL1 CCDC146 CCDC25 CCDC59 CCNB1 CCNB3 CCNI CCT2 CCT8 CCZ1 CCZ1B CD164 CD59 CDC26 CDK2AP2 CDK7 CENPP CENPS-CORT CENPU CENPW CETN3 CFAP96 CFTR CHCHD2 CHEK1 CHEK2 CIAO2B CIRSR CISD1 CKAP2 CKS1B CKS2 CLEC10A CLK1 CMC2 CNBP CNN3 COA1 COMMD1 COMMD10 COMMD6 COPS8 COPS9 COX5B COX6A1 COX6B1 COX6C COX7A2 COX7B COX7C COXFA4 CRLS1 CRYZ CSDE1 CUL5 CUX1 CWC15 CYB5A CYSTM1 DAAM1 DBI DCDC2 DCP2 DDX3X DDX59 DEPDC7 DLG2 DLGAP5 DNAAF4 DNAH11 DNAI7 DNAJA1 DNAJC15 DNAJC19 DNAJC2 DNMT1 DPPA3 DPPA5 DPY30 DSTN DYNC1I2 DYNC2H1 DYNLL1 EBLN1 ECT2 EEF1A1 EEF1E1 EEF2 EFCAB10 EFCAB11 EIF1 EIF1AX EIF1B EIF2A EIF3M EIF4A2 EIF4G2 EIF5 EIF5B ELOC EMX1 ENY2 EPSTI1 ERGIC2 ERI1 ESCO2 ESF1 ETFA EXOSC3 EXOSC7 EZHIP FAM133B FAM13A FAM220A FAU FBXO5 FBXW12 FDFT1 FEZ2 FHIT FN1 FSAF1 FTL GABARAPL2 GABRP GCH1 GDF9 GGCT GMNN GNG5 GNL3 GNPDA2 GSTM3 GTF2A2 GTF2B GTSF1 H1-1 H1-8 H3-3A H3-3B HENMT1 HERC2 HEXB HHEX HIGD1A HIGD2A HINT1 HMGB1 HMGB2 HMGB3 HMGN1 HMGN2 HMMR HNRNPA1 HNRNPC HNRNPF HPF1 HPRT1 HSBP1 HSF2BP HSP90AA1 HSP90AB1 HSPA8 HSPB1 HSPE1 HSPE1-MOB4 IAH1 IFT25 IFTAP IMMP1L INTS8 IQGAP2 ITGAE ITGB3BP JAZF1 KDM1B KHDC3L KIF20B KLHL7 KPNA7 KRR1 KRTCAP2 KTN1 LAMB1 LAMTOR3 LAMTOR5 LARP7 LEF1 LGALS1 LGMN LIMA1 LMBRD1 LRRC17 LSM7 LUC7L3 LYAR LYPLAL1 MAD2L1 MAEL MAGOH MAP2K1 MAP3K7CL MAP9 MBIP MDH1 MED19 MED21 MELK MGST2 MICOS10 MIS18A MITD1 MNAT1 MOB4 MORF4L1 MPHOSPH6 MRPL18 MRPL22 MRPL32 MSH3 MSRA MT-ATP6 MT-ATP8 MT-CO1 MT-CO2 MT-CO3 MT-CYB MT-ND1 MT-ND2 MT-ND3 MT-ND4 MT-ND4L MT-ND5 MT-ND6 MT1E MT1G MT1X MT2A MTERF3 MTF2 MTFR2 MTRES1 MXD1 MYCBP MYL12B MYOCOS N4BP2L2 NAP1L1 NASP NCOR1 NDUFA1 NDUFA13 NDUFA6 NDUFAB1 NDUFB1 NDUFB2 NDUFB9 NEDD8 NFKBIA NGDN NLRP11 NLRP13 NLRP4 NLRP5 NLRP7 NLRP9 NOC3L NOP10 NPC1 NPC2 NPM1 NSMCE4A NSRP1 NUMB NUP35 NUP37 NUP54 NUSAP1 OAT ODC1 OOEP OOSP2 OOSP4A OOSP4B ORMDL1 OSBPL10 OST4 OSTC OTX2 PABPC1 PABPC4 PAIP1 PARK7 PARL PCGF1 PCID2 PCNA PCP4L1 PDCD5 PDCL3 PDE8B PDE9A PDPK1 PDPN PET100 PFDN2 PFDN4 PFDN5 PIK3C2A PITHD1 PLCB1 PLS1 POLB POLR1F POLR2F POLR2J POLR3G PPHLN1 PPIA PPIG PPP1CB PPP1R12A PPP2R3C PPP2R5C PPP3CA PRC1 PRDX3 PRELID2 PREPL PROSER1 PRPF40A PRR23E PSD3 PSIP1 PSMA2 PSMA3 PSMA4 PSMA5 PSMA7 PSMB6 PSMD11 PSMG1 PTGES3 PTMA PTPRK PTTG1 PWP1 R3HDM1 RAB11A RABEP1 RAC1 RAD51AP1 RAMAC RAN RASSF3 RBBP7 RBM34 RBM8A RBMX2 RBX1 RDX REC114 RESF1 REXO2 RGS2 RIIAD1 RIOK2 RMC1 RNF10 RNF181 RNF34 ROMO1 RPA3 RPL10 RPL10A RPL11 RPL12 RPL13A RPL15 RPL17 RPL18A RPL19 RPL21 RPL23 RPL23A RPL24 RPL26 RPL26L1 RPL27 RPL27A RPL28 RPL29 RPL30 RPL31 RPL32 RPL34 RPL35 RPL35A RPL36 RPL36A RPL37 RPL37A RPL38 RPL39 RPL41 RPL5 RPL6 RPL7 RPL7A RPL8 RPLP0 RPLP1 RPLP2 RPN1 RPN2 RPS10 RPS11 RPS12 RPS13 RPS14 RPS15 RPS15A RPS16 RPS17 RPS19 RPS2 RPS20 RPS21 RPS23 RPS24 RPS25 RPS26 RPS27 RPS27A RPS27L RPS28 RPS29 RPS3 RPS3A RPS4X RPS5 RPS6 RPS7 RPS8 RSL1D1 RTRAF SAA1 SAMD12 SAMD3 SCFD1 SCGB3A2 SDCCAG8 SDHB SEC61B SEC61G SEC62 SELENOF SELENOK SERF1A SERF1B SERF2 SET SF3A3 SF3B6 SGO1 SH2D4A SHLD1 SIAH1 SKP1 SKP2 SLBP SLC25A5 SLC39A10 SLC3A1 SLC4A7 SLF1 SLIRP SLU7 SMARCA2 SMC3 SMC4 SMKR1 SNAPIN SNRPB2 SNRPD1 SNRPD3 SNRPE SNRPF SNRPG SNX14 SOD1 SOHLH2 SON SPCS1 SPCS2 SPDL1 SREK1IP1 SRI SRP14 SRP19 SRPK1 SS18L2 SSB SSR3 SSR4 STAG3 STRAP STX8 SUB1 SUGCT SUMO1 SUMO2 SVOPL SYCP3 TACC3 TAF12 TAOK3 TARDBP TASOR TAX1BP1 TBCA TBPL1 TCL1A TENT5C TFG THOC2 THOC7 THRB THYN1 TIAM1 TIMM9 TM2D3 TMBIM6 TMCO1 TMEM126A TMEM14A TMEM14B TMEM256 TMEM258 TMEM50A TMEM59 TMEM60 TMSB4X TNRC6A TNRC6B TOMM6 TOMM7 TPD52 TPK1 TPRG1 TPT1 TRAPPC1 TRMT112 TSG101 TUBA1C TUBB8 TUBB8B TXNDC17 TXNDC9 UBA52 UBB UBE2C UBE2D3 UBE2Q2 UBE2T UBE2U UBE2V1 UBL5 UBXN4 UCHL1 UGP2 UHRF1 UHRF2 UNC13C UNG UQCRB UQCRH UQCRQ USP13 USP16 UXT VPS72 WDR41 WDR45B WEE2 WFDC2 YARS2 YEATS4 YPEL5 YWHAB YWHAQ ZCCHC17 ZCRB1 ZFAND2A ZFAND6 ZFPM2 ZNF706 ZP2 ZP3 ZP4
Column: 12864_2020_6860_MOESM5_ESM.xlsx-HE_H2_Genes-Gene_SymbolH

Paper: PMC7346435 (part 3 of 3)
